Paper: PMC12893322
Source: Rummagene, which extracts columns of genes from supplementary tables. Genes are given as human symbols even where the study used another organism, and not in the table's order.

Column: sciadv.ads7509_sm.pdf-0-GRCh38_hg38
Genes (46): CPSF6, EIF4A3, NUDT21, IGF2BP3, FUBP1, CSTF2, GRSF1, CPSF7, DHX36, CELF2, EXOSC10, RBM15, ALYREF, PCBP2, MSI1, PTBP1, HNRNPM, FXR2, NOP56, NXF1, FMR1, HNRNPH1, HNRNPD, HNRNPC, METTL1, PRPF8, CTCF, CHTOP, RBFOX2, IGF2BP1, FUBP3, CSTF2T, EIF3A, G3BP1, MOV10, CNBP, DDX54, RBM10, DDX3X, RBM15B, ELAVL1, QKI, HDLBP, FIP1L1, IGF2BP2, HNRNPA2B1

Column: sciadv.ads7509_sm.pdf-1-RBM20
Genes (18): RNPS1, RBMX, SCAF4, YTHDF1, YTHDC1, TIA1, U2AF1, UPF1, YTHDF2, WDR33, TARDBP, SRSF1, SOX2, WDR4, SRSF7, SCAF8, U2AF2, ZC3H7B
